Paper: PMC11348331 (part 1 of 3)
Gene lists read by software from the paper's tables and supplementary files (Rummagene). Names were converted to human gene symbols, whatever the organism studied; row order is not kept.

Column: pnas.2401687121.sapp.pdf-5-Unnamed_0
Genes (56): AKR1C1 ATP2B2 BHLHE22 BMPER BRINP1 BRINP3 C3orf80 CALB1 CASQ1 CDH10 CEP83 COL5A2 CRYBB1 DAB1 DIAPH1 EML1 FBXO32 GABRD GAP43 GATB GPR26 HBQ1 KCNH5 KIRREL3 LAMP5 LMO3 LMO4 MET METTL21C MYO16 NDST3 NEFH NELL1 NELL2 OXR1 PDE4A PENK PRDM8 PRSS12 PTPRK RSPO2 RXFP1 RYR3 SDR16C5 SLIT1 SLIT2 SLN SNCA SORCS1 SOSTDC1 SPTB SYT2 TENM3 TMEFF2 TPBG TWIST1

Column: pnas.2401687121.sd03.xlsx-Sheet1-Dataset_S3_Genes_showing_upregulation_in_Layer_II_III_excitatory_neurons_in_single_cell_data_from_Velmeshev_et_al_2019_at_FDR_p_0_01
Genes (2216): A1BG AACS ABCA9 ABCB9 ABCC6 ABCC8 ABCD2 ABCG8 ABHD11 ABHD12B ABHD14A ABHD5 ABI2 ABLIM2 ACACA ACD ACRV1 ACTL6B ACTN1 ACTN2 ACTR3B ACTR3C ACVR1C ADAM11 ADAM17 ADAM19 ADAM23 ADAM32 ADAM8 ADAMTS13 ADAMTS19 ADAMTS2 ADAMTS3 ADAMTS8 ADAMTSL1 ADARB1 ADCK2 ADCK5 ADCY1 ADCY9 ADCYAP1 ADD2 ADGRA2 ADGRB3 ADGRF5 ADGRL3 ADPRHL1 ADRA1B ADRA1D ADRA2C ADRB1 ADSL ADTRP AEBP2 AEN AFF3 AFG2B AGAP2 AGAP9 AGBL3 AGBL4 AGMAT AGRN AHCY AHI1 AHNAK2 AIFM2 AJAP1 AK5 AK7 AK8 AKAP5 AKAP8L AKT3 ALDH1L2 ALDH8A1 ALG14 ALG8 ALKAL2 ALKBH8 ALOX12B ALOXE3 ALS2 ALS2CL AMDHD2 AMER3 AMIGO2 AMMECR1 AMPH AMY2B ANGPTL6 ANK3 ANKEF1 ANKMY2 ANKRD27 ANKRD30BL ANKRD33B ANKRD34C ANKRD42 ANKRD49 ANKS3 ANO3 ANO5 ANTXR2 ANXA11 AOC2 AP1G2 AP1S1 AP1S3 AP4S1 AP5B1 APOBEC3G AQP11 AQP9 AR ARC ARFGEF3 ARHGAP10 ARHGAP20 ARHGAP26 ARHGAP32 ARHGAP44 ARHGEF28 ARHGEF3 ARHGEF33 ARHGEF7 ARK2C ARK2N ARL13B ARL15 ARL4A ARL6 ARL9 ARMC2 ARMC9 ARPP19 ARPP21 ARRDC1 ARRDC2 ART3 ASAP1 ASB2 ASB7 ASIC2 ASL ASPHD1 ASPHD2 ASTE1 ASXL3 ATAD2 ATL1 ATP11B ATP23 ATP2B1 ATP2B2 ATP6V0A2 ATP6V1H ATP7B ATP8A2 ATP8B1 ATP8B2 ATRNL1 ATXN7L2 AUNIP AXIN1 AZIN2 B3GNT2 B3GNT4 B4GALNT1 B4GALNT3 B4GALT2 B9D1 BACE2 BAG2 BAIAP2 BAIAP2L2 BAIAP3 BANP BASP1 BATF3 BBS12 BCL11A BDH1 BDNF BDP1 BEAN1 BEND4 BFSP1 BHLHE22 BHLHE40 BHMT2 BICC1 BIN3 BIVM BMAL1 BMP8A BMPER BPGM BRINP1 BRINP2 BRINP3 BSN BTBD10 BTBD9 BTC BTNL9 BZW2 C11orf87 C11orf97 C14orf132 C16orf95 C19orf44 C1QL2 C1QL3 C1RL C1orf115 C1orf159 C2 C20orf96 C2CD4C C2CD5 C2orf80 C3orf70 C3orf80 C5orf34 CA10 CA11 CA4 CA7 CABCOCO1 CABYR CACNA1A CACNA1B CACNA1C CACNA1D CACNA1E CACNA1F CACNA1G CACNA1H CACNA1I CACNA2D1 CACNA2D3 CACNB2 CACNB3 CACNB4 CACNG2 CACNG3 CADM2 CADPS CADPS2 CALB1 CALHM1 CALHM2 CALN1 CAMK1 CAMK1D CAMK1G CAMK2A CAMK2N1 CAMK4 CAMKK1 CAMKK2 CAMSAP3 CAND2 CAP2 CARMIL1 CARMIL2 CARNMT1 CARTPT CASQ1 CASTOR2 CAT CATSPER2 CAV2 CBFA2T3 CBLN2 CBLN4 CC2D1A CCDC102B CCDC112 CCDC13 CCDC138 CCDC157 CCDC171 CCDC191 CCDC24 CCDC28A CCDC3 CCDC34 CCDC43 CCDC59 CCDC61 CCDC68 CCDC74A CCDC74B CCDC85C CCDC88C CCKBR CCL28 CCL4L2 CCNA1 CCNF CCNO CCNYL1 CCR10 CD101 CD247 CD276 CD6 CD8A CDAN1 CDC25B CDC40 CDC6 CDC7 CDCA5 CDH10 CDH12 CDH13 CDH18 CDH22 CDH3 CDH8 CDH9 CDK20 CDK2AP1 CDK5RAP1 CDK5RAP2 CDK6 CDK7 CDKL1 CDKL2 CDKL5 CDON CDYL2 CEBPA CEBPD CEL CELF3 CELF5 CELSR3 CENPH CENPN CENPO CENPT CEP112 CEP126 CEP19 CEP295 CEP57L1 CEP76 CEP83 CEP85 CEP89 CERS6 CES2 CFAP119 CFAP210 CFAP221 CFAP251 CFAP263 CFAP36 CFAP418 CFAP43 CFAP44 CFAP46 CFAP52 CFAP65 CFAP69 CFAP96 CFC1 CFP CGREF1 CHAC2 CHAF1A CHAF1B CHCHD6 CHD5 CHEK2 CHKB CHN1 CHRM3 CHST8 CHSY3 CHTF18 CIAO1 CIBAR1 CIDEA CIMIP5 CIP2A CIT CKMT1B CKMT2 CLBA1 CLDN12 CLEC2L CLIC2 CLK4 CLN6 CLP1 CLSPN CLVS1 CLVS2 CLXN CMC2 CMTM4 CNKSR1 CNKSR2 CNNM1 CNTD1 CNTN4 CNTN6 CNTNAP2 COA6 COBL COG1 COG6 COL11A1 COL11A2 COL23A1 COL24A1 COL26A1 COL27A1 COL28A1 COL4A1 COL4A2 COL5A1 COL5A2 COLEC11 COLQ COP1 COPS5 CORO1A CORO6 CORO7 COX7A2L CPAMD8 CPEB1 CPNE4 CPNE5 CPNE8 CPNE9 CPOX CPXM2 CRABP2 CRACDL CREG2 CRHR1 CRHR2 CROT CRTC1 CRYBB1 CRYM CSMD1 CSMD2 CSMD3 CSNK1G1 CSPP1 CSRNP2 CSTF2 CTDSPL CTNNAL1 CTNND1 CTPS1 CTSS CUX2 CWF19L1 CYB561D1 CYP1B1 CYP2C8 CYP2D6 CYP2E1 CYP2U1 CYP46A1 CYP4X1 DAB1 DAB2 DACT1 DALRD3 DAPK1 DAPL1 DAW1 DBF4 DBNDD1 DCAF11 DCAF4 DCBLD1 DCC DCDC2 DCLK1 DCPS DCUN1D5 DCX DDN DDRGK1 DDX10 DDX51 DENND3 DENND6B DFFB DGAT2 DGKA DGKB DGKI DGKQ DHDH DHRS7C DHX33 DHX34 DIAPH1 DIAPH2 DIMT1 DKK2 DLG1 DLG2 DLGAP1 DLGAP2 DLGAP3 DLK2 DMC1 DMD DMGDH DNA2 DNAAF1 DNAAF11 DNAAF4 DNAAF5 DNAH1 DNAH5 DNAH6 DNAH7 DNAH9 DNAI4 DNAI7 DNAJC2 DNAJC24 DNAL1 DOC2A DOC2B DOCK2 DOCK3 DOK3 DOK5 DOK6 DPCD DPF1 DPH1 DPH2 DPT DPY19L2 DPYD DPYS DRC1 DRC11 DRC2 DRC3 DRC4 DRD1 DRP2 DSC2 DSCAM DSN1 DTWD1 DTWD2 DTX4 DUS2 DUSP14 DUSP19 DUSP2 DUSP6 DUSP9 DYDC2 DYNC2H1 DYNC2LI1 DYNLT5 DYRK3 DYSF DZIP3 E2F3 E2F5 EARS2 EBNA1BP2 EDC4 EEIG2 EFCAB6 EFCAB7 EFHC2 EFNA5 EGR2 EGR3 EGR4 EIF3C EIF3L EIF4E1B EIF4E3 EIPR1 ELAPOR1 ELK4 ELMOD1 ELP1 EME2 EML1 EMX1 ENC1 ENKUR ENPP5 ENTPD7 EPB41L2 EPB41L3 EPB41L4B EPCAM EPHA10 EPHA3 EPHA4 EPHA5 EPHA8 EPHB2 EPHX4 EPOP ERC2 ERCC1 ERFE ERI2 ERICH3 ERLIN1 ESRP1 ESYT3 ETV3 ETV4 EXD3 EXO5 EXOC6 EXPH5 EXTL1 F11R F13A1 FAAH2 FADS3 FADS6 FAHD2A FAM110C FAM117A FAM135B FAM13A FAM161B FAM162B FAM163B FAM178B FAM184B FAM227A FAM228A FAM228B FAM234A FAM241B FAM78A FAM78B FAM81A FANCA FANCM FANK1 FAP FARS2 FAT3 FAXC FBLN7 FBXL12 FBXL16 FBXL17 FBXL19 FBXL2 FBXL8 FBXO10 FBXO16 FBXO31 FBXO32 FBXO34 FBXO36 FBXO40 FBXO41 FBXW7 FBXW9 FCHO2 FFAR4 FGD1 FGF12 FGF14 FGF17 FHIP1A FHL2 FIGNL1 FILIP1L FIRRM FKBP14 FKBP1B FLRT2 FMN1 FMN2 FMNL1 FNDC9 FOXP1 FRAS1 FREM3 FRK FRMD4A FRMD6 FRMD8 FRMPD2 FRMPD4 FRRS1L FRY FSCN3 FSD1 FSD1L FSIP1 FSTL4 FTCD FUT1 FXYD5 FYRD1 FZD3 GABBR2 GABRA2 GABRA3 GABRA4 GABRA5 GABRB1 GABRB2 GABRB3 GABRD GABRG2 GABRG3 GALNT11 GALNT17 GALNT18 GALNT9 GALNTL5 GALNTL6 GALT GAP43 GAS7 GATB GBA1 GCNA GCNT4 GDA GDAP1 GDAP1L1 GDF7 GDPGP1 GEN1 GFOD1 GFRA2 GGCT GHR GINS1 GINS2 GLB1L3 GLCE GLIS3 GLMN GLP2R GLRA3 GLRB GLS GLS2 GLT1D1 GLT8D2 GNAL GNB1L GNB3 GNB5 GNG13 GOLGA8A GOLGA8B GOLT1A GOLT1B GPALPP1 GPAT3 GPATCH2 GPC6 GPHRA GPHRB GPR153 GPR180 GPR19 GPR22 GPR26 GPR6 GPR63 GPR68 GPR88 GPX3 GRAMD1C GRAMD2A GRAMD4 GRB10 GRB14 GRHL1 GRIA1 GRIA2 GRIA3 GRIA4 GRID2 GRIK4 GRIN2A GRIN2B GRM1 GRM2 GRM5 GRM7 GSDMB GSE1 GSG1L GSTO2 GTF2H3 GUCY1A2 GULP1 GVQW3 GYG2 HACD1 HACE1 HACL1 HARBI1 HARS2 HAS1 HCN1 HCN4 HDIP1 HDX HEATR1 HEATR3 HECTD2 HECTD4 HECW1 HECW2 HHAT HIC2 HIVEP2 HMGCLL1 HOMER1 HOOK1 HOPX HPCAL1 HS6ST1 HS6ST3 HSD11B1 HSPA12A HSPA14 HSPB3 HTR1E HTR2A HTR6 HYDIN HYKK HYLS1 ICA1 ICA1L ICAM5 IDUA IFT122 IFT172 IFT38 IFT54 IFT56 IFT57 IGFBP5 IGHMBP2 IGSF10 IGSF11 IGSF21 IGSF22 IGSF3 IGSF9B IKBIP IL12RB1 IL12RB2 IL16 IL27RA IL36R ILDR2 IMPG1 INCENP ING2 INHA INKA2 INO80 INPP4A INSL3 INSM1 INTS6L IPO11 IPO5 IQCC IQSEC2 IQSEC3 IRAK1BP1 ISG20L2 ITGA3 ITGA4 ITGA9 ITIH4 ITPKA ITPR1 ITPR3 JAG2 JAK3 JAKMIP1 JCAD JHY JMJD1C JPH1 JPH3 JPH4 KALRN KATNAL1 KATNB1 KBTBD11 KBTBD8 KCNA1 KCNA4 KCNB1 KCNB2 KCNC3 KCND2 KCND3 KCNG1 KCNG3 KCNH1 KCNH3 KCNH4 KCNH5 KCNIP3 KCNIP4 KCNJ12 KCNJ3 KCNJ4 KCNJ6 KCNJ9 KCNK1 KCNK10 KCNK12 KCNK9 KCNMA1 KCNMB2 KCNN1 KCNN2 KCNN3 KCNN4 KCNQ2 KCNQ4 KCNQ5 KCNS1 KCNS2 KCNT1 KCNT2 KCNV1 KCTD1 KCTD16 KCTD4 KDELR3 KDM1B KDM4A KDM5B KHDRBS2 KHDRBS3 KIAA0319 KIAA0753 KIAA0825 KIAA1328 KIAA1549 KIAA1549L KIAA1614 KICS2 KIF11 KIF17 KIF5C KIF9 KIFC2 KIFC3 KIRREL3 KITLG KLF10 KLF8 KLHL1 KLHL14 KLHL2 KLHL25 KLHL29 KLHL3 KLHL4 KLK5 KLK7 KMO KNDC1 KNTC1 KPNA1 KRT5 KRT86 KSR2 KY L1CAM L2HGDH L3HYPDH L3MBTL3 L3MBTL4 LAMA2 LAMB1 LAMC1 LAMP5 LARGE1 LARP1B LARS2 LCA5 LCN15 LDAF1 LDB2 LEFTY1 LEO1 LGI4 LHFPL4 LHFPL5 LHX2 LIAT1 LIMCH1 LIMD2 LIMS2 LIN7A LIN9 LINS1 LMO3 LMO4 LMO7 LMTK2 LNX1 LONRF1 LONRF2 LPCAT4 LRCH2 LRFN2 LRFN5 LRP11 LRRC10B LRRC2 LRRC27 LRRC28 LRRC34 LRRC4C LRRC56 LRRC57 LRRC7 LRRC8B LRRK1 LRRK2 LRRN1 LRRTM3 LRRTM4 LRTM2 LSMEM1 LTBP4 LTK LURAP1 LXN LYPD8 LZTFL1 LZTS1 LZTS3 MACIR MACROD2 MAD2L2 MADCAM1 MAEL MAFK MAL2 MALT1 MAMLD1 MAMSTR MAN1A1 MAN1C1 MANSC1 MAOB MAP2 MAP2K5 MAP3K21 MAP3K5 MAP6 MAP7 MAP7D3 MAPK10 MAPK11 MAPK13 MAPK14 MAPK4 MAPKAPK5 MAPKBP1 MARCHF11 MARCHF4 MARK1 MAS1 MAST1 MASTL MATCAP2 MATK MB21D2 MBNL2 MCF2L2 MCM8 MDGA1 MDH1B ME1 MECR MED21 MED31 MED7 MED8 MEF2C MEI1 MEIS2 MEIS3 MELTF MEST MET METTL21C METTL2A MEX3B MGAT5B MGST1 MICAL1 MICAL2 MICAL3 MINDY3 MIPOL1 MIS18A MIS18BP1 MKX MLF1 MLIP MLXIPL MMAA MMD MMP17 MMP23B MN1 MNAT1 MNMIP1 MOB1B MOK MORN1 MORN3 MORN4 MORN5 MOSPD1 MOV10L1 MOXD1 MPHOSPH6 MPHOSPH9 MPO MPP7 MPPED2 MRAP2 MRI1 MRM1 MROH1 MRPS30 MSANTD1 MSANTD3 MSRA MSS51 MT1A MTA3 MTARC2 MTERF1 MTFMT MTHFD1 MTMR12 MTMR7 MTRR MTUS2 MUC12 MUC20 MYADML2 MYBBP1A MYBL1 MYH10 MYH9 MYLIP MYLK MYLK4 MYO15A MYO1B MYO1D MYO5A MYO5C MYO9A MYOM2 MYOT MYSM1 MYT1L NAGPA NALF1 NAPA NAT9 NBEA NBN NBPF11 NCAPD3 NDOR1 NDST3 NDUFAF7 NECAB1 NECTIN3 NEDD4L NEGR1 NEIL1 NEK2 NELFA NELL1 NELL2 NETO1 NEU3 NEURL1B NEURL4 NEUROD2 NEUROD6 NGEF NHSL3 NIM1K NIN NIPAL2 NIPSNAP1 NKAIN1 NKAIN2 NLK NLN NLRP2 NME5 NME7 NME9 NMNAT1 NMNAT2 NMRK1 NOCT NOD1 NOL10 NOL4 NOL6 NOP2 NOS2 NOXA1 NOXO1 NPAS2 NPAS4 NPDC1 NPHP1 NPHP4 NPIPA5 NPM2 NPPA NPTX1 NPTX2 NPW NPY1R NQO2 NR2C2AP NR4A1 NR4A3 NRCAM NREP NRG3 NRG4 NRGN NRN1 NRSN1 NRXN1 NRXN3 NT5DC3 NTNG1 NTSR1 NUBP1 NUDT11 NUFIP1 NUP35 NUP93 NUPR2 NWD2 OBSCN OCA2 ODAD3 ODAD4 OLFM1 OLFM3 OLFM4 ONECUT2 OPCML OPN3 OPN4 OPRD1 OPRL1 OPTN ORC6 OSBP2 OSBPL5 OSBPL8 OSCP1 OTOA OTOGL OTUB2 OTUD3 OTUD7A OVGP1 OVOL2 OXGR1 OXNAD1 OXR1 P2RX7 P2RY14 P3H2 P3H3 P3H4 PABPC1L PACSIN1 PADI4 PAH PAK1 PAK3 PAK5 PALMD PALS2 PAMR1 PAPSS2 PAQR3 PAQR9 PARD6B PARP8 PASK PATJ PAX7 PBX4 PCDH8 PCDH9 PCDHB14 PCDHB3 PCED1B PCGF6 PCID2 PCLO PCNX2 PCSK1 PCSK2 PCSK6 PDCD11 PDCD6 PDE10A PDE1B PDE1C PDE2A PDE4D PDE5A PDE6B PDE7B PDGFD PDIA2 PDIA5 PDK3 PDP1 PDXDC1 PDZD2 PDZD7 PDZRN3 PEBP4 PENK PER2 PEX11G PEX3 PEX5L PGBD5 PHACTR1 PHLDB2 PHLPP2 PHTF1 PHYHIP PI15 PI4KA PIERCE2 PIGG PIGZ PIK3R1 PIM2 PIP4K2C PIR PITPNM2 PITPNM3 PKD1 PKDCC PKIA PKIG PKNOX2 PLA2G4A PLA2G7 PLA2R1 PLAG1 PLB1 PLCB1 PLCD4 PLCH2 PLCL1 PLCL2 PLEKHA5 PLEKHA6 PLEKHD1 PLEKHF2 PLEKHG5 PLEKHM3 PLGLB1 PLK1 PLK2 PLK5 PLP2 PLPPR5 PLS1 PLXNA1 PLXNA2 PLXND1 PMS2 PNCK PNLDC1 PNMA3 PNMA5 PNMT POC1A POC5 PODXL POLD1 POLD3 POLN POLR3F POLR3G POP1 POU3F1 POU6F2 PPARG PPARGC1A PPARGC1B PPAT PPFIA2 PPFIBP1 PPHLN1 PPIL6 PPL PPM1E PPM1L PPP1R12A PPP1R13B PPP1R14C PPP1R16B PPP1R21 PPP2R2C PPP3CA PPP4R4 PPP6R1 PRAG1 PRDM10 PRDM15 PRDM8 PRELID3A PREP PRICKLE1 PRICKLE2 PRKAA2 PRKAG2 PRKAR2B PRKCB PRKCD PRKCG PRKCI PRKG2 PRMT8 PRMT9 PRPF18 PRPS2 PRR16 PRRG3 PRSS12 PRSS16 PRSS23 PRSS3 PRTN3 PSPH PSTK PTBP3 PTCH2 PTCHD1 PTGES PTGIS PTGS2 PTH2R PTK2B PTPDC1 PTPN1 PTPN13 PTPN20 PTPN3 PTPN4 PTPN5 PTPRB PTPRD PTPRF PTPRK PTPRN2 PTPRO PTPRR PTRH1 PUM3 PUS1 PUS10 PUS7 PUSL1 PXYLP1 PYDC1 PYGL QPCTL QTMAN QTRT2 R3HDM1 RAB11FIP1 RAB11FIP3 RAB11FIP5 RAB15 RAB23 RAB24 RAB27B RAB36 RAB37 RAB3D RAB40B RAB40C RAB7B RAB9B RABGAP1L RABL2A RAD1 RAD18 RAD54B RAD9A RAI2 RALYL RANBP10 RAP1GAP RAP1GAP2 RAP2B RAPGEF5 RAPGEFL1 RAPH1 RARA RARB RARRES1 RARS1 RASAL2 RASD1 RASGEF1A RASGRF1 RASGRF2 RASGRP1 RASIP1 RASL10A RASL11B RAVER1 RBBP8 RBFOX1 RBM11 RBM24 RBM4 RBM48 RBP4 RCAN2 RCE1 RCOR1 RCOR2 RDH12 RDH13 RECK RECQL4 REEP3 RELB RERGL RESP18 REXO5 RFC3 RFC4 RFC5 RFT1 RFTN1 RFX2 RFX3 RFX8 RFXAP RGL1 RGN RGS11 RGS14 RGS2 RGS4 RGS6 RGS7 RGS7BP RHBDL2 RHCG RHEBL1 RHOBTB1 RHOBTB2 RHOF RHOV RHPN1 RIC8B RIIAD1 RILPL1 RILPL2 RIMKLA RIMS3 RIN1 RINT1 RIOX2 RIPOR2 RIT2 RLIG1 RMDN2 RMI2 RNASEH1 RND1 RNF112 RNF123 RNF144A RNF149 RNF150 RNF175 RNF207 RNF212 RNF24 RNFT1 ROCK2 ROPN1L RORB RPF2 RPGRIP1L RPH3AL RPP40 RPS26 RPS6KA3 RPS6KA6 RPS6KC1 RPS6KL1 RRAS2 RRP12 RSPH1 RSPH14 RSPH3 RSPH9 RSPO2 RTKN2 RTN4R RTN4RL1 RTN4RL2 RTP1 RYR2 RYR3 SACK1D SACK1H SAMD12 SANBR SATB2 SAXO2 SBK1 SCAI SCAND3 SCN1A SCN2A SCN3A SCN3B SCN4B SCN8A SCPEP1 SCYL3 SDCBP2 SDR16C5 SEC14L2 SEC14L5 SEC24A SEC24D SELENON SEMA3C SEMA4F SEMA5B SEMA6D SERPINB8 SERPINE2 SERTAD2 SERTM1 SETD6 SEZ6L SFI1 SFTPD SGCD SGPP2 SGSM1 SH2D5 SH3BGRL2 SH3GL2 SH3GL3 SH3RF2 SH3YL1 SHANK1 SHANK2 SHISA7 SHISA9 SHROOM3 SIAE SIAH2 SIDT1 SIPA1L1 SIRT5 SKAP2 SKP2 SLC12A2 SLC12A8 SLC13A3 SLC16A10 SLC16A7 SLC17A5 SLC17A6 SLC17A7 SLC22A4 SLC24A4 SLC25A37 SLC25A41 SLC25A45 SLC26A4 SLC26A8 SLC27A2 SLC2A12 SLC2A13 SLC2A6 SLC30A3 SLC30A4 SLC35D4 SLC35E4 SLC35F2 SLC35F3 SLC36A1 SLC37A1 SLC38A6 SLC38A7 SLC38A8 SLC39A14 SLC39A8 SLC41A2 SLC43A1 SLC4A10 SLC60A1 SLC60A2 SLC67A1 SLC68A1 SLC6A15 SLC6A6 SLC6A7 SLC8A2 SLC8A3 SLC9A5 SLCO2A1 SLF1 SLIT1 SLIT2 SLIT3 SLITRK5 SLN SLX4 SMAD1 SMAD3 SMKR1 SMN1 SMN2 SMPD3 SMPX SMYD3 SND1 SNED1 SNN SNTG1 SNTG2 SNUPN SNX32 SNX8 SOBP SOHLH1 SORCS1 SORCS3 SOSTDC1 SOWAHA SPA17 SPAG1 SPAG6 SPATA24 SPATA2L SPATA33 SPATA7 SPATS2 SPATS2L SPDEF SPEF1 SPEF2 SPHKAP SPICE1 SPIDR SPON2 SPRED2 SPRY1 SPTB SPTBN2 SPTBN4 SRPK1 SRPX SRRM3 SRRM4 SRSF12 SSBP4 SSC4D SSC5D SSTR1 SSTR3 SSX2IP ST6GALNAC5 ST7 ST8SIA3 ST8SIA5 STAB1 STAP2 STAT4 STEAP1 STEAP2 STIL STK11IP STK32C STK36 STK39 STK40 STKLD1 STPG1 STRBP STRC STRIP2 STS STUM STX10 STX1A STX2 STX3 STX6 STXBP5L STYK1 STYXL1 SULT1A2 SULT2B1 SUSD1 SUSD4 SUSD5 SUV39H2 SV2B SV2C SVEP1 SVOP SYBU SYCE1 SYCP2 SYN3 SYNDIG1 SYNE1 SYNGAP1 SYNJ2 SYNPO SYNPO2 SYT1 SYT12 SYT16 SYT3 SYT5 SYT7 TADA2A TAF1B TAF4B TAMALIN TARBP1 TASP1 TBC1D19 TBC1D24 TBC1D30 TBC1D31 TBC1D32 TBC1D3L TBR1 TC2N TCERG1L TCP10L TCTN2 TDG TDO2 TDP1 TDRD6 TDRD9 TDRKH TECTA TEDC2 TEK TENM4 TENT2 TESC TESPA1 TET3 TEX29 TFAP2E TFB2M TFDP2 TGFBR3L THBS3 THG1L THOC3 THPO THRB TIE1 TIGAR TIGD7 TLE1 TLK1 TMCO4 TMEM107 TMEM108 TMEM116 TMEM117 TMEM120B TMEM121B TMEM131L TMEM132B TMEM132D TMEM132E TMEM143 TMEM150C TMEM151B TMEM158 TMEM161A TMEM163 TMEM178A TMEM178B TMEM191B TMEM191C TMEM192 TMEM196 TMEM200A TMEM232 TMEM234 TMEM266 TMEM38A TMEM39B TMEM43 TMEM44 TMEM52 TMEM52B TMEM63C TMEM64 TMEM65 TMEM67 TMEM74 TMEM74B TMOD1 TMX3 TNFRSF11A TNFRSF14 TNFRSF18 TNFRSF25 TNFSF13B TNNC2 TNNI3K TNNT2 TNPO1 TNR TOM1L1 TONSL TOP6BL TPBG TPD52 TPMT TPX2 TRAF3 TRAF5 TRAF6 TRAM2 TRANK1 TRAPPC13 TRHDE TRIB3 TRIM11 TRIM17 TRIM35 TRIM36 TRIM45 TRIM46 TRIM54 TRIM58 TRIM69 TRIM9 TRIP13 TRIT1 TRMT44 TRMT61B TRMU TRPC1 TRPC6 TRPM2 TRPM7 TRPV3 TSGA10 TSNAXIP1 TSPAN13 TSPAN17 TSPAN19 TSPAN33 TSPOAP1 TTC21A TTC39A TTC8 TTF2 TTLL1 TTLL11 TTLL5 TTN TUB TUBA8 TUBGCP4 TVP23A TWIST1 TXLNB TXNRD3 TYRO3 TYRP1 TYW1B TYW5 UBAP1L UBE2E2 UGGT2 ULBP2 ULK4 UNC13A UNC13C UNC5A UNC5D UNC80 UPP2 URGCP USHBP1 USP2 USP25 USP43 UTP23 UTP4 VEGFD VEZT VILL VIPR1 VIPR2 VLDLR VPS13A VPS16 VPS53 VPS9D1 VRK1 VSTM2A VWA3A VWA7 VWCE WASF1 WDHD1 WDR17 WDR35 WDR46 WDR53 WDR54 WDR7 WDR86 WIPF2 WNT10A WNT10B WNT2 WNT3 WSCD2 WTIP WWC1 WWC3 XKR9 XYLT1 YBX2 YEATS2 YPEL1 ZBBX ZBTB10 ZBTB18 ZBTB24 ZBTB46 ZBTB49 ZBTB7C ZBTB8A ZC2HC1A ZC2HC1C ZC3H14 ZC3H8 ZCCHC18 ZDBF2 ZDHHC11B ZDHHC14 ZDHHC23 ZFAT ZFP69 ZFPM2 ZFR2 ZFYVE28 ZGRF1 ZKSCAN4 ZMAT4 ZMYND12 ZNF138 ZNF16 ZNF165 ZNF184 ZNF189 ZNF19 ZNF2 ZNF200 ZNF202 ZNF214 ZNF215 ZNF230 ZNF233 ZNF236 ZNF26 ZNF264 ZNF28 ZNF280C ZNF284 ZNF30 ZNF304 ZNF329 ZNF335 ZNF337 ZNF34 ZNF341 ZNF354A ZNF354B ZNF354C ZNF365 ZNF367 ZNF382 ZNF385B ZNF391 ZNF398 ZNF418 ZNF420 ZNF425 ZNF439 ZNF440 ZNF441 ZNF449 ZNF461 ZNF469 ZNF473 ZNF493 ZNF500 ZNF519 ZNF528 ZNF540 ZNF549 ZNF554 ZNF563 ZNF567 ZNF57 ZNF583 ZNF584 ZNF585B ZNF594 ZNF613 ZNF623 ZNF626 ZNF658 ZNF667 ZNF682 ZNF692 ZNF697 ZNF707 ZNF721 ZNF727 ZNF737 ZNF749 ZNF774 ZNF777 ZNF786 ZNF79 ZNF804A ZNF823 ZNF827 ZNF829 ZNF831 ZNF843 ZNG1C ZNG1E ZNG1F ZP3 ZRANB3 ZSCAN22 ZSCAN31 ZWILCH ZWINT ZYX
